Paper: PMC7244544
Source: Rummagene, which extracts columns of genes from supplementary tables. Genes are given as human symbols even where the study used another organism, and not in the table's order.

Column: 41467_2020_16306_MOESM5_ESM.xlsx-Sheet1-Metabolic_genes
Caption: that deletion of Mettl3 had no significant effect on mitochondrial DNA content (Supplementary Fig. **2**)  Supplementary Data 2
Genes (81): ACLY, ACO1, ACO2, AGL, ALDOA, ALDOB, ALDOC, BPGM, CS, DLAT, DLD, DLST, ENO1, ENO2, ENO3, FBP1, FBP2, FH, G6PC1, G6PC3, G6PD, GALM, GBE1, GCK, GPI, GSK3A, GSK3B, GYS1, GYS2, H6PD, HK2, HK3, IDH1, IDH2, IDH3A, IDH3B, IDH3G, MDH1, MDH1B, MDH2, OGDH, PC, PCK1, PCK2, PDHA1, PDHB, PDK1, PDK2, PDK4, PDP2, PDPR, PFKL, PGAM2, PGK1, PGK2, PGLS, PGM1, PGM2, PGM3, PHKA1, PHKB, PHKG1, PHKG2, PKLR, PRPS1, PRPS2, PYGL, PYGM, RBKS, RPE, RPIA, SDHA, SDHB, SDHC, SDHD, SUCLA2, SUCLG1, SUCLG2, TALDO1, TKT, TPI1

Column: 41467_2020_16306_MOESM5_ESM.xlsx-Sheet1-mRNA-seq_2
Caption: that deletion of Mettl3 had no significant effect on mitochondrial DNA content (Supplementary Fig. **2**)  Supplementary Data 2
Genes (814): A2M, ABCA13, ABCC2, ABCC3, ABCG2, ACER2, ACKR3, ACOX2, ACSM3, ADAM28, ADAM33, ADAMTS5, ADAMTSL4, ADD2, ADGRD1, ADGRE2, ADRA1B, AFF3, AGT, AHRR, AIM2, AKR1C1, AKR1C2, ALDH16A1, ALDH1L2, ALDH3A1, ALG9, ALOX12B, ALOX5, ALPI, ALPK3, ALX4, AMOT, AMTN, ANKRD29, ANKRD33B, ANO2, ANXA1, ANXA8, ANXA8L1, AP3B2, AP4S1, APOL1, APOL3, APOL6, ARAP2, ARHGAP18, ARHGAP28, ARK2C, ARK2N, ARMCX5, ARMH4, ARNT2, ASIC3, ATP10D, ATP13A5, ATP1A3, ATP1B3, ATP2B4, ATP6V0A4, AXIN2, B3GNT9, B4GALNT1, B4GALNT3, BACE2, BAG1, BAIAP3, BCL6, BCO1, BEX3, BFSP1, BICDL1, BIRC3, BMF, BMP2, BMP4, BMPER, BRMS1L, BTBD19, BTD, C12orf75, C18orf32, C18orf54, C1QL3, C1QTNF1, C1R, C1S, C1orf21, C3, C4BPA, C4BPB, CA13, CA5B, CA8, CACNA1C, CACNA1E, CACNA1H, CACNB4, CACNG4, CALB2, CALD1, CALHM5, CAMK2D, CAMK4, CAPG, CASP14, CCDC146, CCDC159, CCDC177, CCDC180, CCDC24, CCDC68, CCL21, CCL5, CCN2, CCN5, CCNA1, CCNB3, CCNYL1, CCR1, CCR3, CD109, CD24, CD33, CD55, CD7, CD83, CDH2, CDH3, CDIN1, CDK14, CDS1, CEBPA, CES1, CES3, CFAP70, CFI, CGA, CGN, CGNL1, CHRD, CHRND, CHST11, CHSY3, CILP, CIMIP2C, CLCA2, CLDN3, CLDN4, CLDN7, CLMN, CLSTN2, CMTM7, CNGB1, CNTNAP3, COL1A1, COL6A1, COL6A2, COL8A1, CPAMD8, CPEB4, CPLX1, CPNE7, CPVL, CREB5, CREG2, CREM, CRTC3, CRYAB, CRYBG1, CSAG1, CSAG3, CSF1R, CSGALNACT1, CTSS, CTXND1, CXCL10, CXCL11, CXCL12, CYB5A, CYBB, CYFIP2, CYP19A1, CYP27B1, CYP2J2, CYP4F11, CYP4X1, DACT1, DACT3, DDX60, DEPP1, DGKI, DHX58, DIO2, DKK1, DLG5, DMRTA1, DNAH11, DNAH17, DNAI1, DNAJC12, DNAJC5G, DNER, DNMT3B, DOCK2, DPYD, DTX3L, DTX4, DUSP1, DUSP10, DUSP23, DUSP9, DYRK2, EBF1, EDA, EDA2R, EDN1, EDNRA, EFHD1, ELOVL3, ENC1, ENDOD1, EPB41L3, EPB41L4A, EPHA7, EPHB6, ERAP1, ERBB4, ERVV-2, ESPN, ESPNL, ESYT3, ETS2, FAAH2, FAM133A, FAM167A, FAM167B, FAM171B, FAM216B, FAM43A, FBXO2, FGB, FGD3, FGD6, FGF9, FGFBP1, FGFR4, FGG, FLRT2, FLVCR2, FN1, FOXC2, FOXN4, FPR3, FRMD3, FRMD4A, FRMD4B, FST, FZD4, GAB2, GABRD, GABRR2, GAL3ST2, GALNT16, GALNT18, GALNT9, GALNTL6, GAREM1, GARIN1A, GATA6, GBP1, GBP2, GBP3, GBP4, GCLM, GCNA, GCNT1, GDA, GDF15, GFPT2, GGT1, GIMAP2, GJA3, GJC2, GLIS1, GLP2R, GLYCTK, GNAO1, GNG11, GNG4, GPC3, GPNMB, GPRASP2, GPRASP3, GRAMD1B, GRAMD2B, GRB10, GREB1, GRIP2, GSAP, GSDMD, GSTZ1, GTSF1, H1-0, H2AC6, H2BC18, H3C2, HAP1, HCAR2, HECW2, HELZ2, HES2, HHIPL2, HLA-B, HLA-DOB, HLF, HLX, HNF4G, HOGA1, HOOK1, HOXC4, HOXD10, HPCAL4, HRCT1, HRK, HSD11B2, HSPB7, ICA1, IDE, IER3, IFI16, IFI27, IFI35, IFI44, IFI44L, IFI6, IFIT1, IFIT2, IFIT3, IFITM1, IGF2, IGFBP5, IGFBP6, IGFBP7, IGSF3, IKZF2, IL11, IL17RD, IL17REL, IL1R1, IL22RA1, IL32, IL4R, IMMP2L, IMPA2, INMT, INSL4, INSYN1, IRAK1BP1, IRF7, IRS1, ISG15, ITGAM, ITPKB, ITPR1, JAG1, JAKMIP2, JUN, JUP, KANK4, KAZALD1, KCND3, KCNE4, KCNH2, KCNH5, KCNN1, KCNN4, KCNS3, KCTD12, KHDRBS3, KIAA0319, KIAA0825, KIAA1217, KIF12, KIF26B, KIF5C, KLF17, KLHDC7B, KLHL13, KREMEN2, KRT10, KRT7, KRT81, KRT86, KYNU, LACC1, LAMA1, LAMA2, LAMB3, LAMP2, LANCL2, LARGE2, LBH, LEF1, LGI3, LHX6, LIX1, LMF1, LOXL1, LPAR1, LPAR3, LRIG1, LRRC3, LRRC8B, LRRC8C, LRRCC1, LRRK1, LSMEM1, LYPD1, LYRM9, LZTS3, MAF, MAGEA11, MAGEA12, MAGEA3, MAGEA9, MAGEA9B, MAMDC2, MAMDC4, MAML2, MAML3, MAN1C1, MAP1B, MAP3K15, MAPK4, MAST4, MATN3, MBNL3, MCTP1, MCTP2, MCTS1, MDK, MED30, MFAP2, MFSD11, MGAT5B, MGLL, MICAL2, MMP13, MMP24, MMP28, MN1, MST1, MTUS1, MTUS2, MUC13, MX1, MXRA5, MXRA8, MYCL, MYH14, MYLK3, MYO1D, MYOCD, MYPN, MYRF, MYT1, NABP1, NAT16, NAV2, NCALD, NCR3LG1, NEDD9, NELL2, NFATC2, NFATC4, NFE2, NFE2L3, NIBAN1, NIPAL1, NIPAL2, NKAIN1, NKAP, NKX3-1, NKX3-2, NLK, NMI, NOTCH3, NOTUM, NOVA2, NPC2, NTN3, NTN4, NTSR1, NXPH3, NYAP2, OAS1, OAS2, OAS3, OASL, OLFM1, OLFML1, OLFML2B, OLR1, ONECUT2, OSBP2, OSGIN1, OSMR, OTOG, OTOGL, OTUD1, OTUD7A, OVGP1, P2RY6, P3H2, P4HA3, PABIR2, PADI1, PADI3, PAGE1, PALMD, PAQR5, PARP10, PARP14, PARP9, PBDC1, PCBP3, PCDHB12, PCDHB15, PCDHB5, PCSK6, PDE1A, PDE3A, PDE4B, PDE7B, PDE9A, PDGFRB, PDGFRL, PDK4, PGM2L1, PGM5, PHACTR2, PHEX, PHF11, PHLDA1, PHLDB2, PHOSPHO1, PIK3AP1, PKDCC, PLAAT3, PLAAT4, PLCB2, PLCB4, PLCE1, PLCG2, PLCL1, PLEKHF1, PLEKHG4B, PLPP3, PLXDC2, POLN, POPDC3, PPFIBP2, PPM1E, PPM1J, PPP2R2C, PRDM1, PRKAB2, PRKCG, PRKCQ, PRKD1, PROCA1, PRPF18, PRUNE2, PSD4, PSG4, PSMB9, PSMD10, PTGES, PTN, PTPRB, PTPRH, PTPRM, PXYLP1, PYROXD2, RAB27B, RAB31, RAET1L, RAG1, RAP2C, RAPGEF4, RAPGEF5, RASD2, RASGEF1B, RASGEF1C, RASGRP2, RASL10B, RASL11A, RASSF4, RASSF5, RASSF9, RBM20, RBM47, RDH10, REEP1, RELB, RGL2, RGS16, RGS2, RHOBTB1, RIGI, RIMS3, RNF125, RNF144A, RNF224, RNF24, ROM1, RORA, RPRD1A, RSAD2, RUMY3, RUMY4, RUNX1, RUNX2, SACK1A, SALL4, SAMD10, SAMD9, SAMD9L, SAT1, SATB1, SBSPON, SCARA5, SCARF1, SCGB3A2, SCN1A, SCN3A, SCRN1, SCX, SDK1, SECTM1, SELL, SEMA3C, SERPINB7, SERPINE1, SERPINE2, SERPING1, SFXN2, SGK1, SH2D5, SH3GL2, SH3TC2, SHOC1, SHROOM2, SIK2, SLC12A3, SLC12A8, SLC16A6, SLC17A7, SLC22A15, SLC22A4, SLC25A14, SLC27A3, SLC30A3, SLC35C1, SLC35D4, SLC37A1, SLC39A4, SLC41A2, SLC46A3, SLC5A5, SLC6A19, SLC7A11, SLC8A3, SLC9A3, SLCO1C1, SLF1, SLIT2, SLITRK5, SMARCA1, SMOC1, SMPDL3B, SNAI2, SNX10, SNX7, SOCS3, SOD2, SORBS2, SORL1, SOX5, SOX7, SP110, SP140L, SPATA6, SPATS2L, SPINK4, SPINT2, SPOCK1, SPON2, SPTB, SRGAP3, SRGN, SRPX, SRRM4, SSC5D, ST8SIA5, STAC, STAC2, STAG2, STEEP1, STK26, STRA6, STX11, STXBP5L, SULT4A1, SUSD1, SV2B, SVIL, SVOPL, SYNGR3, SYT13, SYTL3, TAF4B, TAGLN, TAP2, TAS1R3, TBXAS1, TBXT, TCEAL1, TCN1, TEX36, THBS1, THSD4, TLL1, TMCC3, TMEM158, TMEM52, TMEM74, TMEM92, TMT1B, TMTC2, TNC, TNFAIP3, TNFRSF10D, TNFRSF11A, TNFRSF9, TNIK, TNNC1, TNS2, TP53I11, TP73, TPST2, TRANK1, TRAPPC5, TRIM22, TRMT2B, TSC22D3, TSPAN12, TSPAN6, TSPAN7, TSPAN8, TSPYL1, TTYH2, TUBB4A, TWIST1, TYMP, UBA7, UBE2A, UBE2L6, UBE2Q2, UGT1A1, UGT1A7, UNC5B, USH1C, USP11, USP46, VEGFC, VIT, VMP1, VTN, VWA5A, VWA5B2, WDFY2, WDR25, WFDC1, WIPF1, WNT11, WNT7B, WSCD1, XYLT1, YJEFN3, ZBTB7C, ZDHHC11, ZDHHC14, ZDHHC21, ZNF114, ZNF185, ZNF208, ZNF221, ZNF365, ZNF420, ZNF43, ZNF469, ZNF485, ZNF516, ZNF532, ZNF573, ZNF713, ZNF736, ZNF772, ZNF813, ZNF831, ZNF85, ZNF875

Column: 41467_2020_16306_MOESM5_ESM.xlsx-Sheet1-m6A-seq_2
Caption: that deletion of Mettl3 had no significant effect on mitochondrial DNA content (Supplementary Fig. **2**)  Supplementary Data 2
Genes (1962): AADAT, AARS1, AARS2, ABCA2, ABCB6, ABCF2, ABHD12, ABHD15, ABHD16B, ABHD17A, ABHD3, ABHD8, ABR, ABTB2, ACACA, ACAP3, ACBD3, ACBD5, ACBD6, ACIN1, ACO2, ACOT2, ACOT7, ACTB, ACTC1, ACTR8, ADAM10, ADAMTS1, ADAMTS10, ADAMTS4, ADAMTS5, ADARB2, ADCY6, ADCY7, ADCY9, ADGRA3, ADGRB2, ADGRL1, ADISSP, AEBP2, AFAP1, AFG3L2, AGPAT2, AHDC1, AHNAK, AHNAK2, AJM1, AJUBA, AK1, AKAP8, AKAP8L, AKT1, AKT1S1, ALAD, ALDH3A1, ALG12, ALG2, ALKBH4, ALPK2, AMBRA1, AMIGO3, AMMECR1L, ANAPC11, ANAPC2, ANAPC7, ANGEL2, ANKFY1, ANKH, ANKLE2, ANKRA2, ANKRD10, ANKRD11, ANKRD13C, ANKRD16, ANKRD40, ANO8, ANP32B, ANP32E, ANXA2R, AP1G2, AP2M1, AP2S1, AP3D1, AP3S2, AP5B1, APBA3, APP, APRT, AQP3, ARAP1, ARAP3, ARF3, ARFIP2, ARFRP1, ARGLU1, ARHGAP1, ARHGAP17, ARHGAP39, ARHGAP45, ARHGDIA, ARHGEF2, ARID4B, ARIH1, ARL4C, ARL5A, ARL6IP4, ARMC5, ARMH3, ARPC5L, ARRDC1, ASB13, ASCC2, ASF1B, ASPH, ASPHD1, ASXL2, ATAD2, ATF5, ATG14, ATG2A, ATG3, ATOSB, ATP13A1, ATP2A2, ATP5MC3, ATP5PF, AURKAIP1, AURKB, AVL9, AVPI1, AXIN1, B3GALNT2, B3GAT3, B3GNT9, B4GALT5, B4GAT1, B9D2, BAD, BAIAP2L1, BAP1, BASP1, BAZ1A, BBC3, BCAN, BCAR1, BCAR3, BCDIN3D, BCL2, BCL7B, BCL7C, BCL9L, BEGAIN, BICD2, BIN1, BIN3, BLCAP, BLMH, BLTP3B, BLVRB, BMF, BNIP3, BOC, BOD1L1, BOLA3, BOP1, BORCS6, BORCS8, BPNT2, BRAT1, BRD1, BRD10, BRD3, BRD4, BRD9, BRF1, BRF2, BRICD5, BRMS1, BSCL2, BSDC1, BTBD1, BTBD2, BTG1, BUD31, C10orf88, C11orf24, C11orf98, C17orf58, C17orf67, C17orf75, C19orf25, C19orf73, C1QL4, C1QTNF2, C1QTNF6, C1R, C1orf122, C1orf159, C1orf174, C1orf198, C1orf216, C1orf35, C21orf58, C22orf39, C2orf68, C3orf18, C5orf15, C9orf40, CA11, CAAP1, CAB39, CACNB1, CACTIN, CACUL1, CALD1, CALR, CAMK2N2, CAMKK1, CANT1, CANX, CAPG, CAPN15, CAPZB, CARD10, CARD8, CARHSP1, CARS2, CASKIN2, CASP9, CAVIN1, CAVIN3, CBS, CBX2, CBX4, CBX6, CBX8, CC2D1B, CCDC102A, CCDC12, CCDC124, CCDC127, CCDC142, CCDC47, CCDC51, CCDC57, CCDC71, CCDC71L, CCDC80, CCDC85B, CCDC85C, CCDC88C, CCDC9B, CCER2, CCNA2, CCND1, CCNL2, CCNO, CD2BP2, CD320, CD63, CD70, CDAN1, CDC37, CDC42BPB, CDC42EP3, CDC42EP4, CDC42SE1, CDCA4, CDCA5, CDIP1, CDIPT, CDK17, CDK2AP2, CDK5RAP2, CDKN1C, CDKN2A, CDKN2B, CDKN2C, CDKN2D, CDPF1, CDR2, CDR2L, CDRT4, CEBPD, CELF1, CELSR1, CELSR3, CENPB, CENPM, CENPN, CENPX, CEP104, CFAP410, CFAP73, CGAS, CHCHD3, CHD4, CHD6, CHD8, CHERP, CHID1, CHKB, CHLSN, CHMP1A, CHMP2A, CHMP4A, CHPF, CHSY1, CHTF8, CIAO2A, CIAO2B, CIAO3, CITED2, CITED4, CIZ1, CKAP4, CKB, CLCF1, CLCN7, CLDN15, CLIC4, CLMB, CLMP, CLN6, CLPX, CLSPN, CLTB, CLTCL1, CLU, CLUH, CNKSR3, CNOT11, CNOT12, CNPPD1, CNPY2, CNPY3, COA3, COA4, COASY, COBL, COG4, COG8, COL12A1, COL15A1, COL1A1, COL4A1, COL7A1, COMMD5, COMTD1, COPE, COPS9, CORO1B, CORO2A, CORO6, CORT, COTL1, CPLANE2, CPOX, CRACDL, CRAT, CREB3L2, CREBZF, CRIP1, CRK, CSNK1E, CSPG4, CSRP1, CST3, CSTB, CSTF2T, CTDNEP1, CTDSP2, CTNNB1, CTPS2, CTSD, CTSL, CTSZ, CTTN, CTU1, CUEDC1, CUEDC2, CUL7, CWF19L1, CXCR4, CYB561, CYB561A3, CYB5R1, CYBC1, CYP26B1, CYP51A1, CYREN, CYTH1, CYTH3, CZIB, DAB2, DAGLB, DAP, DAPK2, DAPK3, DARS1, DBN1, DBP, DCAF5, DCBLD2, DCTPP1, DCUN1D2, DCUN1D3, DCXR, DDIT4, DDN, DDRGK1, DDT, DDX23, DDX24, DDX39A, DDX41, DDX42, DDX51, DEAF1, DEDD2, DEK, DENND1A, DENND2B, DENND5B, DERL3, DEXI, DGAT1, DGCR6L, DHCR24, DHCR7, DHRS3, DHX33, DHX37, DIABLO, DLG5, DMPK, DMWD, DNAAF2, DNAJB1, DNAJB11, DNAJB12, DNAJC1, DNAJC11, DNAJC14, DNAJC17, DNAJC30, DNAJC8, DNASE1L2, DNPH1, DNTTIP2, DOHH, DOK4, DOLK, DONSON, DPAGT1, DPM3, DPP7, DRAP1, DRC10, DRC12, DSCC1, DSTYK, DTNB, DTWD2, DTYMK, DUS1L, DUS3L, DUSP1, DUSP16, DUSP2, DUSP7, DUT, DVL1, DYNC2I2, DYNLT2, E2F1, E2F2, EARS2, ECE1, ECI1, ECSIT, EDEM2, EDF1, EEF1D, EEIG1, EFCAB14, EFL1, EGLN1, EGLN3, EHD1, EHD4, EID1, EID2, EIF2B1, EIF3A, EIF3B, EIF3C, EIF3G, EIF4A3, EIF4EBP1, EIF4G1, EIF4G3, ELF4, ELL, ELL3, ELOB, ELOF1, ELP5, EMC3, EMC8, ENAH, ENG, ENKD1, ENOSF1, ENTR1, EOLA2, EPG5, EPHA2, EPHB4, EPOP, EPOR, EPPK1, ERCC2, ERCC6L2, ERF, ERICH1, ERMP1, ERO1A, ERO1B, ERP29, ESRP2, ESS2, ESYT2, ETF1, ETS1, ETS2, ETV3, ETV4, EVA1B, EVPL, EXD3, EXOC5, EXOSC5, EXOSC6, F12, FAAP100, FAAP20, FAF1, FAM110C, FAM120A, FAM120C, FAM156B, FAM168B, FAM171A2, FAM177A1, FAM193B, FAM220A, FAM229A, FAM32A, FAM3A, FAM3C, FAM43A, FAM53B, FAM89A, FANCC, FANCF, FANCG, FARSA, FASN, FAT1, FAU, FBF1, FBL, FBN1, FBXL14, FBXL16, FBXL18, FBXL3, FBXL6, FBXO2, FBXO30, FBXO31, FBXO42, FBXO46, FBXW2, FBXW5, FCHSD1, FDX2, FDXR, FGD1, FGFBP1, FGFBP3, FHOD1, FIBCD1, FITM2, FIZ1, FKBP10, FKBP15, FKBP1A, FKBP2, FKBP4, FLCN, FLII, FLNA, FNBP1, FNDC10, FOXA1, FOXD1, FOXF2, FOXL2, FOXN3, FOXRED2, FRAT2, FSTL1, FTH1, FUCA1, FUCA2, FUOM, FXR2, FYCO1, FYN, FZD4, FZD5, FZD8, FZR1, G3BP2, GADD45B, GADD45GIP1, GAK, GALE, GALK1, GALNS, GALNT6, GAPDHS, GAS1, GAS6, GATA2, GATD1, GBA2, GCC1, GCFC2, GCH1, GCLC, GCN1, GDPD5, GEMIN4, GFOD1, GFOD2, GGA3, GGH, GGNBP2, GHDC, GIGYF1, GINS2, GIPC1, GIT1, GJC1, GLA, GLRX2, GMEB2, GMPS, GNA12, GNA13, GNB1L, GNG12, GNG5, GNPNAT1, GOLGA1, GOLGA2, GOLGA3, GOLIM4, GOLM1, GOLPH3, GORASP1, GOT1, GPATCH3, GPATCH4, GPKOW, GPN2, GPR108, GPR161, GPR37, GPRIN1, GPS2, GPT, GRB2, GRIPAP1, GSS, GTF2E2, GTF2F1, GTF3C1, GTPBP2, H1-0, H1-10, H1-4, H1-5, H2AC25, H2AX, H2BC21, H3-3B, H3C4, HACD1, HACL2, HAUS7, HBEGF, HCFC1, HCFC1R1, HDAC4, HDDC3, HDGF, HDGFL2, HDHD3, HECTD3, HELZ2, HES2, HES4, HEXIM1, HEXIM2, HGS, HIBADH, HINT2, HIP1, HIRIP3, HJURP, HK2, HMCES, HMG20B, HMGA1, HMGB2, HMGN1, HMGN2, HMGN4, HNRNPA0, HNRNPA2B1, HNRNPAB, HNRNPDL, HNRNPL, HNRNPLL, HNRNPU, HNRNPUL1, HNRNPUL2, HOMER3, HOXA13, HOXB3, HOXB6, HOXB7, HR, HS3ST3A1, HS6ST1, HSP90B1, HSPA13, HSPD1, HYAL1, HYCC1, HYOU1, ICMT, ID3, IDE, IDH3B, IDH3G, IER2, IER5, IER5L, IFIH1, IFRD2, IFT140, IFT20, IFT25, IGFBP7, IGSF3, IK, IKBIP, IL17RC, ILRUN, IMP3, INAFM2, INF2, ING1, INTS1, INTS11, INTS5, INTS6, IP6K1, IPO4, IPO8, IPPK, IQSEC1, IQSEC2, IRF1, IRF2BP1, IRF2BP2, IRF2BPL, IRF3, IRGQ, IRS2, IRX3, ISCA1, ISOC2, ITGB1, ITGB1BP1, ITGB5, ITM2B, ITPKB, ITPRID2, ITPRIP, ITPRIPL2, IWS1, JDP2, JMJD4, JMJD6, JPH1, JPH2, JRK, JTB, JUN, JUNB, KANK2, KANK4, KARS1, KAT2A, KAT6A, KAZALD1, KBTBD4, KCND1, KCNG1, KCNK5, KCNN4, KCTD1, KCTD12, KCTD14, KCTD21, KDM2B, KEAP1, KHDC4, KIAA0319L, KIAA0930, KIAA2013, KIF18B, KIF5B, KIF7, KIFC3, KLC3, KLF10, KLF16, KLHDC4, KLHL11, KLHL21, KLHL22, KLHL25, KLHL31, KLHL36, KMT2D, KPNA1, KPNA4, KRABD2, KRI1, KRT10, KRT17, L1CAM, LAGE3, LAMA5, LAMB2, LAMB3, LAMTOR1, LAMTOR5, LAPTM4A, LARP6, LBHD1, LCMT2, LDLRAD2, LDOC1, LEKR1, LEMD2, LENG1, LETM1, LGALS3BP, LIG1, LIPA, LITAF, LMAN1, LMBR1, LMBRD2, LMF2, LMNA, LMNB2, LMTK1, LMTK3, LONP1, LOXL2, LPAR2, LPCAT1, LPCAT3, LRATD2, LRCH4, LRFN1, LRP11, LRP4, LRP6, LRPAP1, LRR1, LRRC41, LRRC47, LRRC58, LRRC59, LRRC75B, LRRN2, LSG1, LSM10, LSM4, LSM7, LSS, LUC7L, LXN, LYAR, LYPD3, LYSMD1, LZTS3, MACROD1, MACROH2A1, MAD1L1, MAD2L2, MAFB, MAFG, MAGEA3, MAGEF1, MAIP1, MAN1A1, MAN1B1, MANBA, MAP2K2, MAP3K11, MAP3K14, MAP3K5, MAP7, MAP7D3, MAPK11, MAPK7, MARCKS, MARCKSL1, MBD1, MBD2, MBD3, MBOAT7, MBP, MCAM, MCAT, MCM3AP, MCRS1, MCUR1, MEA1, MECP2, MED10, MED16, MED19, MED22, MED26, MEGF6, MEGF9, MEIS3, MELTF, MEN1, MEOX1, MESD, MESP1, METTL1, METTL16, METTL3, MEX3A, MEX3C, MEX3D, MFAP1, MFHAS1, MGAT1, MGAT4B, MGLL, MICAL3, MICALL2, MID1IP1, MIDEAS, MINDY1, MIPEP, MIS18A, MKNK2, MLKL, MLLT1, MMAB, MMD, MMP24-AS1-EDEM2, MMP28, MN1, MNT, MNX1, MOAP1, MOB2, MOB3B, MOB3C, MOGS, MON1A, MORN4, MPC2, MPP2, MPP3, MRFAP1L1, MRGPRE, MRM2, MRNIP, MRPL14, MRPL24, MRPL27, MRPL28, MRPL3, MRPL36, MRPL38, MRPL43, MRPL53, MRPS24, MRPS26, MRPS34, MRTFA, MSH3, MSL2, MSN, MSRB1, MTA2, MTCL2, MTFMT, MTHFR, MTHFS, MTIF3, MTMR12, MTSS2, MTX1, MUL1, MVD, MXD3, MXD4, MYBBP1A, MYCL, MYDGF, MYH9, MYLK3, MYO10, MYO18A, MYPOP, MZT2A, N4BP3, NAA38, NAB2, NADK, NAF1, NAGPA, NAGS, NAIF1, NAP1L5, NAPRT, NARS2, NAT9, NBPF1, NCKAP5L, NCOR1, NDRG2, NDUFA6, NDUFB10, NDUFB7, NDUFB8, NEGR1, NEK2, NEK9, NELFA, NES, NFKBIA, NFKBIE, NIBAN2, NINJ1, NINL, NIPA2, NKAP, NKIRAS1, NKX3-2, NME3, NMRAL1, NOA1, NOB1, NOC2L, NOD1, NOL6, NOL7, NOMO2, NOP16, NOP53, NOSIP, NOTCH1, NOTCH2, NOTUM, NPHP4, NPLOC4, NQO1, NR2C2AP, NR2F6, NRBP2, NSD2, NSD3, NSL1, NSMCE3, NSMF, NT5C, NT5C3B, NUAK2, NUDC, NUDCD3, NUDT18, NUDT3, NUMA1, NUP62, NXN, OBSL1, OGA, OGFR, OIP5, OPA3, OPLAH, OSBPL11, OSBPL3, OSBPL5, OSER1, OSTM1, OTUD7B, OXLD1, P3H1, P3H2, P3H4, PABPN1, PACSIN2, PACSIN3, PAFAH1B1, PAGR1, PAIP1, PAM16, PAN2, PANK1, PANK4, PAPSS1, PAQR6, PARD6G, PARP1, PASK, PATZ1, PAWR, PBXIP1, PCBD1, PCBP4, PCED1A, PCGF6, PCSK7, PCYT2, PDAP1, PDE10A, PDE3A, PDE4D, PDE4DIP, PDE5A, PDE6D, PDF, PDGFB, PDIA4, PDK4, PDRG1, PDXDC1, PDXK, PDZD4, PECR, PELP1, PER1, PEX11G, PEX12, PEX14, PEX39, PEX6, PFDN2, PFN1, PGAP4, PGBD5, PGP, PGRMC2, PHB1, PHB2, PHC2, PHF12, PHF23, PHF8, PHLDA2, PHLDA3, PHLDB3, PHPT1, PHYHIP, PHYKPL, PIEZO1, PIGU, PIH1D1, PINX1, PIP4K2B, PIP5K1C, PISD, PITPNM2, PITPNM3, PITX1, PITX2, PLA2G12A, PLA2G3, PLAGL1, PLAUR, PLCD1, PLCD3, PLEC, PLEKHG5, PLEKHH3, PLEKHJ1, PLPP2, PLSCR1, PLXNB1, PLXNB2, PLXND1, PMEPA1, PMM1, PMVK, PNKP, PNMA1, POC1A, PODXL2, POFUT2, POLD2, POLE, POLG, POLG2, POLL, POLR1A, POLR2E, POLR2J, POLR2L, POLR3A, POLR3C, POLRMT, POM121C, POMT2, POP5, PPAT, PPL, PPM1F, PPM1G, PPP1CA, PPP1R12A, PPP1R13B, PPP1R13L, PPP1R14B, PPP1R15B, PPP1R35, PPP1R3C, PPP1R3D, PPP1R9B, PPP2CA, PPP2CB, PPP2R2B, PPP2R5E, PPP3R1, PPP4C, PPP4R3A, PPP4R3B, PPP6R1, PPT1, PQBP1, PRAG1, PRDM15, PRKAB2, PRKAR1B, PRKCSH, PRKD2, PRKRA, PROCA1, PRR5L, PRSS56, PRSS8, PSAP, PSMA1, PSMB10, PSMD2, PSMD3, PSMG3, PSRC1, PTCD1, PTCH1, PTGES, PTGES3, PTGR3, PTK6, PTMS, PTP4A2, PTPN14, PTPN21, PTRH2, PTTG1IP, PURB, PWWP2A, PWWP2B, PXDC1, PXDN, PXN, PYCR2, PYGL, PYGO2, PYM1, QSOX2, R3HDM4, RAB11FIP3, RAB13, RAB17, RAB20, RAB28, RAB29, RAB35, RAB3IL1, RAB6A, RABAC1, RABEP2, RABGGTA, RABIF, RAD1, RAD52, RAF1, RALGDS, RANBP1, RANGAP1, RAP2C, RAPGEF1, RAPH1, RARRES2, RASA3, RASSF1, RAVER1, RBBP7, RBM12B, RBM14, RBM19, RBM25, RBM28, RBSN, RCAN1, RCC1L, RDH13, RDH14, RECQL4, RECQL5, REEP5, RER1, RERG, RETREG1, REXO1, REXO4, RFNG, RFTN1, RFWD3, RGS16, RGS19, RHBDD3, RHBDF2, RHEB, RHOB, RHOC, RHOF, RHOV, RILP, RILPL1, RILPL2, RIN1, RIPK1, RNASEH2C, RNASET2, RNF113A, RNF126, RNF130, RNF141, RNF145, RNF150, RNF166, RNF168, RNF19A, RNF20, RNF215, RNF24, RNF25, RNF44, ROCK1, ROCK2, ROGDI, ROR2, RORC, RPAP1, RPL19, RPL39L, RPP25, RPP25L, RPRD1A, RPRM, RPS19, RPUSD4, RRAS2, RRBP1, RRP1, RRP12, RRP7A, RRP8, RRP9, RSBN1L, RSF1, RTCB, RTKN, RTL10, RTL6, RTL8A, RTL8B, RTN2, RTN4IP1, RTN4R, RUSF1, RUVBL1, S100A11, S100A16, S100A2, S100A6, S1PR5, SAC3D1, SACK1G, SACK1H, SAFB2, SALL4, SAMD1, SAMD10, SAPCD2, SARS2, SAV1, SBDS, SBF1, SBNO2, SCAF1, SCAF11, SCAMP2, SCAMP3, SCAND1, SCARA5, SCARB1, SCFD2, SCO1, SCO2, SCRIB, SCRN2, SDC1, SDC3, SDF4, SDR39U1, SEC14L4, SEC16A, SEC63, SECISBP2L, SECTM1, SELENBP1, SEMA3B, SEMA4C, SEPHS2, SERP1, SERPINB6, SERTAD1, SERTAD3, SET, SETD3, SETD6, SETD7, SETX, SF1, SF3B5, SFMBT1, SFN, SFT2D3, SGF29, SGPP1, SGSH, SGTA, SH2D3A, SH3BP5, SH3BP5L, SH3GL1, SH3GLB2, SH3PXD2A, SH3PXD2B, SHARPIN, SHB, SHISAL1, SHOX2, SHPK, SHQ1, SHROOM1, SIAH2, SIRT2, SIRT6, SIRT7, SIX2, SIX4, SIX5, SLC10A3, SLC12A8, SLC16A14, SLC18B1, SLC19A1, SLC19A2, SLC1A5, SLC20A1, SLC20A2, SLC25A1, SLC25A19, SLC25A20, SLC25A23, SLC25A24, SLC25A28, SLC25A29, SLC25A34, SLC2A1, SLC30A4, SLC35B3, SLC35E2B, SLC35H1, SLC36A4, SLC37A4, SLC38A10, SLC38A5, SLC39A1, SLC39A11, SLC39A3, SLC39A6, SLC41A1, SLC41A3, SLC43A1, SLC43A3, SLC45A4, SLC5A6, SLC7A5, SLC7A6OS, SLC8B1, SLC9B2, SLF2, SLPI, SLX4, SMAD2, SMAD6, SMAD7, SMARCD2, SMC1A, SMCO4, SMG9, SMPD4, SMUG1, SMURF2, SMYD3, SNAPC4, SNAPC5, SNIP1, SNRNP35, SNRNP70, SNRPA1, SNTA1, SNU13, SNX8, SOCS3, SOX13, SPAG7, SPATA2, SPATA25, SPATA2L, SPC24, SPEF1, SPG7, SPIN3, SPIN4, SPON2, SPOUT1, SPRED2, SPRING1, SPRY2, SPRYD3, SPRYD7, SPSB2, SPSB3, SPTBN2, SPTSSA, SQSTM1, SREK1, SRMS, SRPRA, SRSF4, SRSF9, SRXN1, SSH1, SSRP1, SSU72, ST3GAL2, ST6GALNAC4, STAM2, STARD10, STARD7, STAT1, STC2, STK10, STK11IP, STK25, STK32C, STRADA, STRN3, STUB1, STX10, STX1A, STX6, SUGP1, SUGP2, SULT1A1, SUN2, SUPT7L, SURF4, SYDE2, SYMPK, TACSTD2, TADA3, TAF10, TAF11, TAF12, TAF1C, TAF2, TAF3, TAF6, TAF7, TAS1R3, TASOR, TBC1D10B, TBC1D16, TBC1D20, TBC1D9, TBC1D9B, TBCC, TBL2, TBX3, TCF20, TDP2, TEAD2, TEKTIP1, TENT5A, TEPSIN, TERF2, TFAP2A, TFAP4, TFE3, TFEB, TFPT, TGFB1, TGFBR3L, TGIF1, THAP10, THAP3, THAP4, THOC3, TICAM1, TIGD1, TIMCC, TIMM13, TIMM44, TIMM8A, TIMM8B, TINCR, TINF2, TJP2, TK1, TKFC, TLCD1, TLE5, TMC6, TMCO4, TMED1, TMEM115, TMEM120B, TMEM123, TMEM128, TMEM129, TMEM138, TMEM140, TMEM160, TMEM18, TMEM184A, TMEM186, TMEM200B, TMEM237, TMEM242, TMEM243, TMEM250, TMEM259, TMEM41A, TMEM44, TMEM47, TMEM59, TMEM65, TMPO, TMSB10, TMUB1, TNIP2, TNK2, TNNC1, TNRC18, TNS3, TOB2, TOLLIP, TOMM70, TONSL, TOP1MT, TOP3A, TOP3B, TOP6BL, TOR1A, TP53, TP53I3, TPGS2, TPM3, TPM4, TPMT, TPP1, TPRA1, TPRN, TPTEP2-CSNK1E, TRA2B, TRABD2A, TRAM1, TRIAP1, TRIM11, TRIM21, TRIM29, TRIM3, TRIM35, TRIM44, TRIM47, TRIM65, TRIM68, TRIM7, TRIR, TRMT2A, TRMT61B, TRUB2, TSC22D1, TSC22D3, TSC22D4, TSEN54, TSNARE1, TSPAN12, TSPYL1, TSPYL4, TSR3, TSSK3, TSSK6, TST, TTC28, TTLL11, TUBA4A, TUBGCP6, TUSC1, TUT1, TWF2, TWIST1, TXN, TXN2, TXNDC5, TXNRD2, TYK2, TYMP, TYSND1, UBALD1, UBALD2, UBE2G1, UBE2J1, UBE2J2, UBE2M, UBE2N, UBE2O, UBE2Q1, UBE2S, UBE3A, UBL3, UBL4A, UBQLN1, UBTF, UBXN1, UBXN11, UBXN6, UCK2, UCN, UCN2, UFSP1, UNC119, UNC13D, UNC93B1, UNKL, UPF2, UQCC2, UQCC4, UQCR11, UQCRHL, URB1, UROS, USP2, USP35, USP36, USP48, USP49, UTP18, VAC14, VAMP2, VASH1, VAV2, VDR, VGLL4, VHL, VIM, VIPR2, VOPP1, VPS28, VPS37B, VPS41, VPS45, VPS9D1, VRK3, VSIG10, VTI1B, VWCE, WAC, WASF2, WASL, WDFY1, WDR1, WDR24, WDR26, WDR33, WDR41, WDR45, WDR45B, WDR74, WDR82, WDR91, WHRN, WIPF1, WIZ, WLS, WNT10B, WNT3, WNT5A, WNT7B, WSB2, WWTR1, XAB2, XPA, XPC, XPO1, XPO6, XRCC1, XRCC3, XRRA1, XTBD1, XXYLT1, YARS1, YARS2, YBX1, YBX3, YDJC, YIF1B, YIPF2, YIPF3, YME1L1, YTHDF1, YWHAG, YWHAH, YWHAQ, YWHAZ, YY1, YY1AP1, ZACN, ZBED3, ZBED8, ZBTB14, ZBTB4, ZBTB45, ZBTB46, ZBTB47, ZBTB5, ZBTB7A, ZC3H13, ZC3H4, ZC3HAV1, ZCCHC14, ZDHHC24, ZDHHC6, ZDHHC7, ZER1, ZFC3H1, ZFHX3, ZFP36L1, ZFTA, ZFTRAF1, ZIC5, ZMAT5, ZMYM3, ZMYND19, ZNF12, ZNF142, ZNF148, ZNF18, ZNF217, ZNF219, ZNF232, ZNF251, ZNF276, ZNF319, ZNF335, ZNF337, ZNF354A, ZNF395, ZNF414, ZNF428, ZNF446, ZNF496, ZNF497, ZNF500, ZNF503, ZNF512B, ZNF513, ZNF524, ZNF579, ZNF598, ZNF622, ZNF629, ZNF653, ZNF668, ZNF688, ZNF689, ZNF692, ZNF697, ZNF75D, ZNF768, ZNF784, ZNF785, ZNF786, ZNF787, ZNF837, ZNFX1, ZNHIT2, ZSCAN12, ZSCAN29, ZSCAN31, ZSWIM4, ZSWIM7, ZWINT, ZXDB, ZXDC

Column: 41467_2020_16306_MOESM5_ESM.xlsx-Sheet1-m6A_overlap; 41467_2020_16306_MOESM5_ESM.xlsx-Sheet2-m6A_overlap
Caption: that deletion of Mettl3 had no significant effect on mitochondrial DNA content (Supplementary Fig. **2**)  Supplementary Data 2
Genes (6): ACO2, HK2, IDH3B, IDH3G, PDK4, PYGL

Column: 41467_2020_16306_MOESM5_ESM.xlsx-Sheet1-mRNA_m6A_overlap; 41467_2020_16306_MOESM5_ESM.xlsx-Sheet2-mRNA_m6A_overlap
Caption: that deletion of Mettl3 had no significant effect on mitochondrial DNA content (Supplementary Fig. **2**)  Supplementary Data 2
Genes (65): ADAMTS5, ALDH3A1, B3GNT9, BMF, C1R, CALD1, CAPG, COL1A1, DLG5, DUSP1, ETS2, FAM43A, FBXO2, FGFBP1, FZD4, H1-0, HELZ2, HES2, IDE, IGFBP7, IGSF3, ITPKB, JUN, KANK4, KAZALD1, KCNN4, KCTD12, KRT10, LAMB3, LZTS3, MAGEA3, MGLL, MMP28, MN1, MYCL, MYLK3, NKAP, NKX3-2, NOTUM, P3H2, PDE3A, PDK4, PRKAB2, PROCA1, PTGES, RAP2C, RGS16, RNF24, RPRD1A, SALL4, SAMD10, SCARA5, SECTM1, SLC12A8, SOCS3, SPON2, TAS1R3, TNNC1, TSC22D3, TSPAN12, TSPYL1, TWIST1, TYMP, WIPF1, WNT7B

Column: 41467_2020_16306_MOESM5_ESM.xlsx-Sheet2-mRNA_overlap
Caption: that deletion of Mettl3 had no significant effect on mitochondrial DNA content (Supplementary Fig. **2**)  Supplementary Data 2
Genes (6): FBP1, G6PC1, GYS2, MDH1B, PDK4, PGK2
